Gene lists read by software from the paper's tables and supplementary files (Rummagene). Names were converted to human gene symbols, whatever the organism studied; row order is not kept.

Genes (8): ATP5PF F10 F2 F3 F5 F7 F8 F9
Column: entropy-27-00120.nxml-Table_1-Abbreviation

Paper: PMC11853850
